Source: Rummagene, which extracts columns of genes from supplementary tables. Genes are given as human symbols even where the study used another organism, and not in the table's order.

Genes (228): RET BMPR1A KDM5C MED12 XPC TRAF7 ERBB4 WT1 AR ERCC5 SETBP1 SETD2 GNA11 CEBPA PAX5 BCL2L1 TSC1 FH STAG2 GATA3 TGFBR2 SMARCA4 CCND1 DNMT1 ROBO1 TSC2 PIK3CA ZRSR2 PRKAR1A CTNNB1 BCL2A1 LMO1 PBRM1 PTEN RB1 FOXA1 BCL2 GATA1 CHD1 IDH2 MSH2 KDM6A SMAD2 ACVR1B TENT5C MET SF3A1 SDHAF2 KEAP1 APC SUFU PTCH1 PTPN11 PDGFRA MAP2K4 NF1 DNMT3A SKP2 NCOA3 CASP8 IDH1 MEN1 FLT3 NFE2L2 ERBB2 FUBP1 ERCC3 MLH1 TP53 CDC73 KIT ABL1 FGFR1 DIS3 CDX2 AMER1 GPC3 ETV1 CDKN1B PPP2R1A WWP1 CHD2 NKX3-1 SMARCB1 EZH2 RECQL4 BCOR H3C2 BRCA2 CCNE1 SEMA3E SEMA3A CHEK2 CRKL SLIT2 MYCN NSD3 WRN FANCG AKT2 PIK3R1 MDM4 BLM MYD88 BRAF XPA MCL1 CHD4 SOX9 SBDS ARID2 ALK AXIN1 BUB1B KRAS MYC XBP1 CDKN2B RAC1 FANCD2 DOCK2 PRDM1 RNF43 SOX2 SRSF7 TET2 TSHR PMS1 GNAQ SPOP CYLD NOTCH1 CDKN2C BAP1 ELMO1 FGFR3 NBN SMO CBL FANCF SOCS1 TERT SRSF1 BRCA1 PHOX2B KDM5A DAXX CIC PMS2 FANCA FGFR2 ROS1 MYCL RAC2 ATM CDC42 B2M FBXW7 RUNX1 STK11 AKT1 EP300 GATA2 SDHD VHL CDK4 FLCN CDH1 SDHC SRSF2 NKX2-1 IKZF1 MAP2K1 GNAS FANCC HNF1A PHF6 FOXL2 KMT2A CREBBP PALB2 SF3B1 JAK1 CARD11 WAS MITF NOTCH2 NRAS TNFAIP3 EXT2 JAK2 FANCE MUTYH MAP3K1 NCOR1 NSD1 ERCC4 ATRX ROBO2 NPM1 SMARCA1 MPL CSF1R JAK3 EXT1 SDHB ERG NOTCH3 ASXL1 DICER1 MDM2 ERCC2 AKT3 KMT2D KMT2C MSH6 HRAS PRPF40B ARID1A ARID1B EGFR KLF4 CDKN2A U2AF2 U2AF1 SMAD4 BRIP1 NF2
Column: supp_gku1188_nar-01689-met-g-2014-File008.xls-Table_S4-Unnamed_0
Caption: SUPPLEMENTARY DATA

Paper: PMC4357688
